Paper: PMC4442235
Source: Rummagene, which extracts columns of genes from supplementary tables. Genes are given as human symbols even where the study used another organism, and not in the table's order.

Column: bmjopen-2015-008248.nxml--Study_agent
Caption: germline mutation status, and the results of analysis of the involved cell signalling pathways (**table 1**)  Choice of targeted therapy driven by the findings of the precise molecular alterations based on common mutations that occur in NETsEverolimusPI3KAKTmTORVHLTSC1TSC2NF1SunitinibFLT3PDGFRATMKITATRX
Genes (10): ATM, TSC1, KIT, NF1, PDGFRB, TSC2, ATRX, AKT1, FLT3, VHL
